Paper: PMC9546566
Gene lists read by software from the paper's tables and supplementary files (Rummagene). Names were converted to human gene symbols, whatever the organism studied; row order is not kept.

Column: pnas.2123030119.sd01.xlsx-Table_S9-Unnamed_0
Genes (524): BRD9 LRP1B DOK5 TRIOBP CCDC180 TTBK1 ADGRG2 ADAM28 MARK1 SPATS1 FGD6 MS4A12 ANO5 EPB41L5 EPOR CYP19A1 MAPDA RPS6KA4 MACROH2A1 ITIH3 NBEA GADD45G TKTL1 TPCN2 CA12 CENPT TMEM126B TLE6 FABP6 LAMB2 AJUBA TEN1 FRAS1 ESCO1 NOD1 FOXJ3 ARHGEF1 FSTL4 CDKL5 GCK PDE4A PRPF6 ERICH3 MTERF3 KCNC4 TTC12 PTPN20 TOMM34 TNFRSF1A SEC16A CEMIP TMEM210 ABCA12 ST6GALNAC3 PRKCE LMO7 SYNDIG1 PRPF40A FCSK ANKRD10 RETREG2 DSPP WDTC1 DPP4 LMTK1 TULP1 HMCN2 C12orf42 IL10RA GIGYF1 PIGR SLC12A5 NDC1 NUBPL MORC4 GDPD4 ANKRD60 NRK CDH23 NMS WWP2 SLCO4C1 IMMP2L MTX2 HCN2 CAMK4 KCNQ3 RBM11 CLVS2 OAF CA2 DENND5B GUCY1A2 VCAN LRIT3 LMOD1 KATNAL2 TYK2 IL36R AR PPEF2 SYNE1 KIF16B TOX2 ZSCAN26 DUSP22 ARHGEF28 TEX14 SPINK5 ANKRD23 NEUROD6 COL4A3 STARD3 PLCE1 ADAM33 SHCBP1 MLIP MOGAT2 FLT4 PCNX2 NXPE4 PCSK5 CASS4 KIF20B KLC4 AUH CDKAL1 SACK1B NDFIP2 AGPAT4 MORN5 GRK4 SMPDL3B CDCP2 MAP7D2 SLC9A3 KCNMB1 ALOX12B TCAF1 LIPG CDK3 GRIN2B PER2 CCDC57 NLRC5 BSDC1 COL4A4 RIF1 SCAF1 ITGAL TLDC2 ZSCAN20 MAPKAPK3 ARR3 ASB10 AGBL4 PTGDR2 ZNF260 DHX29 RAPGEF2 TLR7 LAMC3 DOCK9 BMX WDFY4 DBNL CMTM4 HECW1 TEX15 TSGA13 SMYD3 SOX6 SRC MYOF DCDC2C EMP2 DNAH17 LRRIQ1 OCRL AGAP3 ERN1 TUT7 PRICKLE3 TMEM132D RPAP1 TRPC5 CHD3 SENP6 ZBTB7B TNKS2 KLRG2 PTCH2 ABCC3 LRRC75B GRM8 SNRNP200 ACHE ENTPD1 ATP8B4 SLC7A3 IRF5 MTBP PRR36 SLC26A7 MLPH ITGA3 PIK3C2G VWF KIRREL1 HELT JADE3 KNTC1 FAF2 SECISBP2 MRC2 RRP1B BRINP2 CCDC141 COL15A1 VCAM1 KRT1 FAT4 NME8 TCTN1 SH3RF2 NHSL3 JHY CUL9 IL17F TSPAN12 LRRC63 BTBD10 TNN ALS2 CYP17A1 PCDH9 ABL1 DRC11 ASXL2 UBXN4 COL11A1 PTGER3 PRKD3 PTPRN2 ADAMTS12 USP11 WFDC5 PRR12 PLCB1 ABCA13 NGFR RAD51B GPR162 AVPR2 VPS13C GRAMD1C FCRL5 NES KLHL34 VAV2 PLEKHH1 SPACA1 FAT1 NTM CENPE GFRA3 SPEF2 KIF12 EMB CD93 MKRN2OS IGSF9B LMO4 SIX3 RASSF9 ZNF248 RPGR LRRC69 CD46 BLVRB ANO2 ARHGAP15 UMODL1 DSG2 KCNIP4 NUP214 ALDH8A1 FNDC11 CA6 HEMGN CYB5R1 TYSND1 CEP295 COL5A2 KRT35 SLC6A14 OCIAD1 DOK6 PIDD1 CREB3L4 SUV39H1 LRCH2 RNF17 CALR3 SNCB PLA2G6 SFI1 ADAM19 TFAP2D SH3PXD2A CLNK PRPH PARD3B SGCZ CRYAB BRCA2 SZT2 FMO2 NOS2 PCSK6 MIS18BP1 PRPF19 ERBB4 AGTRAP SLITRK4 OLFML2A FOXO3 KCNK2 PAQR5 RSPH1 SH3D19 HMGCLL1 SYT13 FMO5 ANKIB1 LRP2 SPAG17 MDH1B PLD5 MINDY4 DNAH3 FANCD2 SLC24A2 HAUS3 TCTN3 ENOX2 SAFB2 ODAD4 ZNF341 HMGN5 GLIPR1 SNTG1 TSPYL2 D2HGDH TTLL11 CBLN4 LRRC39 AFG2A PLXNB3 CLEC2L FCER2 CHRNA1 PROX1 CLEC4D SIPA1L2 WDR44 AP1B1 ZNF354C NALF2 XIRP2 FHIP2B ROBO4 TRPM3 GALNT17 CACNA2D3 LHX9 PGM5 CCDC88B RBM20 PDGFD PDZRN3 FOXP3 CORIN KNDC1 AKAP9 NECAB1 CREB3 IKZF3 TNFRSF25 IL12RB2 DNAI1 VGLL3 ANKRD24 EEA1 SHLD2 AGBL1 MAP3K10 LHFPL1 CIBAR2 FZD3 PDYN CNGB1 SUCO CLEC12A LMTK3 IGFBP3 CHIT1 LGR6 FRMD3 ERCC2 GLRA2 TASOR2 ZNF7 MAP4K3 CRB1 SLC17A1 KANK3 XDH REPS2 COL4A1 SLC39A13 MTSS1 CLCN5 ADAMDEC1 CALD1 FRY CCDC88A PTPRS PLXDC1 BLM URB2 SPATA46 PLPPR5 FGF7 AKNAD1 ENAM CELF2 PTPN14 KLRG1 NCAPG2 UCK2 CNTN4 LYST CST11 MID1 EYA1 CPA1 SV2C EP400 SSH1 GTF3C1 IDH2 CEP131 NDRG1 CD101 FOXN4 MPPED2 PAK3 NRG4 ZNF831 POU6F2 SH3TC2 ZMYM3 CST6 MCF2 ARL13A ATAD2B ADAMTS14 ARID1A SACS ABCC9 NUP153 ILKAP ZNF23 SAMD12 LIN28B CACNA1I COMMD9 IKBKE HTRA4 SCARA5 HTR6 COL26A1 GNAS SH3RF3 CYLC2 SLC75A1 AXDND1 OTOG PARP4 ARHGAP44 UGT8 MZF1 DPP10 DRC1 SPTBN2 ATP2B4 BRCA1 ASCC3 PIBF1 PGGHG POFUT4 MCM8 WBP4 REPIN1 NCOA3 FGF2 WDR54 SETX GNGT2 TNFSF4 PSD3 SCN7A CIMIP6 PAPOLG KIAA1614 TRIM29 MEOX2 CEP135 SHROOM2 GRIA1 SLC4A1 BICD1 FCHO2

Column: pnas.2123030119.sd01.xlsx-Table_S10-BHMT1
Genes (204): MCAT HGF CYB5A HABP2 NDST2 GNPNAT1 RTCB TTPAL SYS1 THRB AGFG1 TFRC CHID1 RGS16 MYO1A DGAT2 SLC25A6 FETUB RCL1 DHCR7 FOLR1 HFE GET4 ASMT LAMP3 FURIN PTGR1 AGTR1 ITIH1 FMO5 CD2BP2 SAT2 EFEMP1 FOXN3 NPC1 ZNF24 APOA1 ERG28 C2 GAMT NOC2L NLRC4 HK2 FN1 PYGL MGMT STAT2 HMGB1 ZFY PXMP2 LBP PRDX4 SMPD1 SLC31A2 SCP2 ST6GAL2 ASPH CCS DPYD NQO2 POC1A AHCY KCNN3 RUFY2 SERPINF2 FADS6 HMGN4 LMAN2 CLDN1 EFNA1 ITIH4 PON2 CHAC2 UBXN6 ACSS3 GINM1 FMO1 MTHFS GNPAT CENPN PEX3 POC1B GDPD4 VNN1 PDIA4 ATG4D ABCC9 TTLL9 ERO1A GCDH ACACA ATOX1 RAB30 ENHO TRIQK EGFR KYAT3 AGXT2 C4BPB LEPR ABR SGMS1 KLF9 AHR PANK3 LGR5 FKTN DCXR GALK1 NMUR2 CDO1 GNMT GNAT1 ACOX2 NSDHL TERT GPER1 UGDH SAMM50 SLC25A30 FDPS DMD CUBN PON3 YPEL5 NCAM1 PEMT NRBP1 FES MGST1 PROS1 VLDLR C1QB ACOX3 NEK6 PPDPF LCAT FOXA3 GYS1 BTAF1 REEP6 VIPR1 INHBA IL6R RAB9A RAB32 OIT3 DPM3 PTMS A1BG FMO3 RASA1 ALDH2 AASS MSMO1 PECR ABCG2 IFI6 CFB ASGR1 GGTA1 NAMPT PHKG2 RRP15 ARL4A PROC FCN1 PRLR GSTA1 ITPR2 SIK2 CD302 SERPINA1 ZFP1 ZPLD1 TNK2 MRS2 GADL1 GSTT1 CHD1L PUF60 FXYD1 ABHD3 SRSF6 APOE C1R HLX TFPI C5AR1 ADH5 G2E3 C1S XYLB MPP7 KDM4A SLC17A2 TENT2 TPMT TRPC5 TRIB3 POLR1D RGN GPAM APMAP

Column: pnas.2123030119.sd01.xlsx-Table_S11-GJB5
Genes (211): SLC4A1 ELOVL1 HM13 PAPSS2 UBOX5 RNF150 GAN DNASE1L1 SLC2A4 CCSER2 ARHGAP30 PROM1 ADPGK CALHM6 MAPK4 RGS6 NOAZFP TMEM200C CNGB1 TJP3 RDH8 PPP6R3 STEAP2 PPIP5K1 CEP350 NR1I2 RIPK2 EXOC3 MYF5 DRD3 ITSN1 MYOM1 NCAPH RASGRF2 ZDHHC1 PRDM8 SLC45A4 TAAR2 TPST2 TBX18 POC1B GABPB2 IL20RA INKA1 TCP11L2 LURAP1 DRD5 FOXA3 SLC4A2 SLC38A4 ADAMTSL5 AMBP SPACA1 ANKRD37 FBXO32 GPR87 B3GLCT SLC10A6 SERINC2 TNFRSF25 FAM81A EXOC1 ERMAP SLC68A1 CNGA3 AASS KLKB1 MVD SLC38A5 TMEM204 SLC16A3 PPT1 DNAH12 EXOC6 CHDH CHST12 GINS3 NIT2 CYBB LCK RTCA RAB19 NTNG2 COMT BCAS1 PHF10 PHC3 ZSCAN10 TMOD3 GRPR ELK3 FERD3L SKI ST14 CD109 IRS1 NYAP2 PLEKHH3 DYDC2 STRN IAH1 INSIG1 LHX9 ABCG8 MLYCD PTPN14 SFT2D2 RASSF9 CNRIP1 CSGALNACT1 DNAJC16 VCAM1 CCDC112 SULT6B1 SPG7 SDSL CNKSR3 MFAP3L POLG2 TNC DEAF1 SLC7A14 EMC4 LLGL2 KDM3B TAS1R2 ZNF598 CAVIN1 P4HA1 TM6SF1 SPRN PCNX1 TACR1 TRHR ARMH4 CLRN1 LYVE1 COL9A2 CASP14 DYRK1A HMGCR CYB5B GAS1 MDH1B FOXJ3 PDZD4 HAL FAM124A CBR4 CTSH KIF2C POF1B ACLY PITRM1 ACSS3 CLEC3B PNLIPRP2 GLB1 GAPDHS PHTF2 SLC2A2 SLMAP AFAP1L1 OR2Z1 UBA6 CCDC83 MPHOSPH8 EVC2 C2CD4D NFKBID TAOK3 KCNJ5 CPA3 RTF2 ERG NOP2 RERE FAAP100 AEBP1 NECAB3 CCDC40 TRPC1 C3 MIB2 EREG IL20RB MCF2 MRPL54 CREB3L4 CHCHD7 SOX3 BMP7 MCF2L2 WFS1 DOK7 MAT1A KBTBD2 VEGFC GCC2 SLC51A CEL FOXI3 SLC12A1 PLA2G4E INTS11 VPS35L GPIHBP1 NSUN7 CTTNBP2 MIOX TLN1

Column: pnas.2123030119.sd01.xlsx-Table_S12-INHBB
Genes (15): C1RL RPL36A SPOCK3 FGF2 FRRS1 NEB DNER SNAP25 MCTP1 YAP1 PRKAG2 MAP4 TMEM243 PPP6C ARL6IP1
